Source: Rummagene, which extracts columns of genes from supplementary tables. Genes are given as human symbols even where the study used another organism, and not in the table's order.

Genes (23): CD8A CD80 CD24 CD5 SPN CD14 CD22 FCGR3B CD40 CCR2 CD38 CD19 CXCL10 CD27 TNF SDC1 CCR7 IL10 IL6 FCER2 CD69 CD4 CD86
Column: v1.xml-Table_I-Antigen

Paper: PMC9180665
